Paper: PMC3356053
Source: Rummagene, which extracts columns of genes from supplementary tables. Genes are given as human symbols even where the study used another organism, and not in the table's order.

Column: fonc-02-00012.nxml--Gene
Caption: Figure 9. Topological parameters of the directed network were obtained using network analyzer. Table **3**  List of top 50 nodes from lung adeonocarcinoma networkMAPK14JUNSP1TP53EP300CREBBPFYNGRB2CTNNB1EGFRNFKB1RAC1PIK3CAMAPK3AKT1STAT3CREB1ITGB1GNAI1ARRHOAHDAC1IL2CBLPRKACAGNB1EGR1PRKCBGNAO1VEGFARXRARASA1GNAQSP3CALM1ITGB3HTTLAMA4CCND1ARRB2TFAP2ACASP3ITGB2RPS27AWT1CRKGNG2ERBB2GLI1BRCA1
Genes (50): AKT1, AR, ARRB2, BRCA1, CALM1, CASP3, CBL, CCND1, CREB1, CREBBP, CRK, CTNNB1, EGFR, EGR1, EP300, ERBB2, FYN, GLI1, GNAI1, GNAO1, GNAQ, GNB1, GNG2, GRB2, HDAC1, HTT, IL2, ITGB1, ITGB2, ITGB3, JUN, LAMA4, MAPK14, MAPK3, NFKB1, PIK3CA, PRKACA, PRKCB, RAC1, RASA1, RHOA, RPS27A, RXRA, SP1, SP3, STAT3, TFAP2A, TP53, VEGFA, WT1
